Paper: PMC13722401
Gene lists read by software from the paper's tables and supplementary files (Rummagene). Names were converted to human gene symbols, whatever the organism studied; row order is not kept.

Column: jci-136-195110-s038.xlsx-Sheet1-ADM
Genes (64): LDLR, EFNA1, SLC2A1, BCL2L2, CDKN1A, PIM2, PFKFB3, ITGA5, FGF23, ANGPT2, F3, TF, FASLG, SERPINE1, BHLHE40, EDN1, CA9, MT-CO2, PGF, ERFE, THBS2, HAMP, HYOU1, P4HA1, ALDOA, BNIP3, SLC2A3, VEGFC, LDHB, DMRT1, CCNG2, PLAUR, FAS, GATA1, HSPA5, CYBRD1, IGFBP3, PLOD2, TPI1, BNIP3L, ETS1, MT-CO1, NOS1, LDHA, SLC40A1, EPAS1, IGFBP1, PIM1, EDN2, HSP90B1, HIF1A, ALDOC, TFRC, EPO, THBS1, LOXL1, EGR1, VEGFA, VEGFB, EPOR, BTG1, PLIN2, VEGFD, MXI1
